Source: Rummagene, which extracts columns of genes from supplementary tables. Genes are given as human symbols even where the study used another organism, and not in the table's order.

Genes (21): AKT1, ATP11B, BRCA2, CCND1, CD274, CDH1, CDKN2A, DCUN1D1, ERBB2, FGFR1, FLT3, MCL1, MDM2, MET, MYC, MYCN, PDCD1LG2, PIK3CA, RB1, SOX2, VHL
Column: Data_Sheet_6.xlsx-LOD_FFPE-Unnamed_1; Data_Sheet_6.xlsx-Accuracy_summary-Gene; Data_Sheet_9.xlsx-CNVs-Unnamed_2
Caption: copy CNAs and homozygous deletion were 100% (Detailed data can be found in the **Table S6**)  Click here for additional data file

Genes (11): AR, CD274, CDKN2A, ERBB2, FGFR2, JAK2, NKX2-1, PDCD1LG2, RPS6KB1, SPOP, ZNF217
Column: Data_Sheet_6.xlsx-Inteference_FFPE-Genes
Caption: copy CNAs and homozygous deletion were 100% (Detailed data can be found in the **Table S6**)  Click here for additional data file

Genes (127): ABL1, ACVRL1, AKT1, ALK, APC, APEX1, AR, ARAF, ATM, BAP1, BCL2L1, BCL9, BIRC2, BIRC3, BRAF, BRCA1, BRCA2, BTK, CBL, CCND1, CCNE1, CD274, CD44, CDH1, CDK4, CDK6, CDKN2A, CHEK2, CSF1R, CSNK2A1, CTNNB1, DDR2, DNMT3A, EGFR, ERBB2, ERBB3, ERBB4, ESR1, EZH2, FBXW7, FGFR1, FGFR2, FGFR3, FGFR4, FLT3, FOXL2, GAS6, GATA2, GATA3, GNA11, GNAQ, GNAS, HNF1A, HRAS, IDH1, IDH2, IFITM1, IFITM3, IGF1R, IL6, JAK1, JAK2, JAK3, KDR, KIT, KNSTRN, KRAS, MAGOH, MAP2K1, MAP2K2, MAPK1, MAX, MCL1, MDM2, MDM4, MED12, MET, MLH1, MPL, MSH2, MTOR, MYC, MYCL, MYCN, MYD88, MYO18A, NF1, NF2, NFE2L2, NKX2-1, NOTCH1, NPM1, NRAS, PAX5, PDCD1LG2, PDGFRA, PIK3CA, PIK3R1, PNP, PPARG, PPP2R1A, PTCH1, PTEN, PTPN11, RAC1, RAF1, RB1, RET, RHEB, RHOA, RPS6KB1, SF3B1, SMAD4, SMARCB1, SOX2, SPOP, SRC, STK11, TERT, TP53, TSC1, TSC2, U2AF1, VHL, WT1, XPO1, ZNF217
Column: Data_Sheet_6.xlsx-Accuracy_data-gene
Caption: copy CNAs and homozygous deletion were 100% (Detailed data can be found in the **Table S6**)  Click here for additional data file

Genes (14): APC, BRAF, CTNNB1, EGFR, GATA3, KRAS, MYD88, NF1, PIK3R1, PTEN, SMAD4, TP53, TSC1, VHL
Column: Data_Sheet_8.xlsx-Sheet1-Unnamed_6
Caption: by Oncofocus panel™, On MassArray system; Agena, CA, and 14 FFPE clinical reference samples (**Table S8**)  Click here for additional data file

Genes (5): AKT1, CCND1, ERBB2, MDM2, MYC
Column: fmolb-06-00082.nxml--Gene
Caption: samples cover 28 known CNAs ranging from 0 to 16 copies. As summarized in **Table 2**  The LOD of OCAv1 assay in regards to the lowest amount of tumor cellularity required for the detection of high level CNAs (>8 copies)CCND1MYCAKT1MDM2ERBB2

Genes (48): AKT1, APC, APEX1, ATM, BCL9, BIRC2, BRCA1, BRCA2, CCND1, CD274, CD44, CDH1, CDK4, CDK6, CSNK2A1, DCUN1D1, DNMT3A, EGFR, FGFR1, FGFR2, FGFR3, FGFR4, FLT3, IFITM1, IGF1R, KIT, KRAS, MCL1, MDM2, MDM4, MYO18A, NF1, NF2, NOTCH1, PDGFRA, PIK3CA, PIK3R1, PNP, RAC1, RB1, RET, RPS6KB1, SMARCB1, SRC, TERT, TET2, TP53, TSC1
Column: Data_Sheet_12.xlsx-RM8398-Unnamed_2
Caption: conditions but run on two different runs to assess the specificity of the assay (**Table S12**)  Click here for additional data file

Genes (42): AKT1, APC, ATM, BAP1, BRAF, BRCA1, BRCA2, CDKN2A, DDR2, EGFR, ERBB2, ERBB3, ESR1, FBXW7, FLT3, GATA3, IDH1, IL6, KDR, KRAS, MAX, MET, MSH2, MYC, MYD88, NF1, NF2, NKX2-8, NOTCH1, PIK3CA, PIK3R1, PNP, PTEN, RAF1, RB1, RET, SMAD4, TET2, TP53, TSC1, TSC2, VHL
Column: Data_Sheet_14.XLSX-SNV_and_indels-Unnamed_2
Caption: of 5 SNVs, 0.6 indels, 0.7 CNAs, and 0.3 fusions were detected per sample (**Table S14**)  Click here for additional data file

Genes (16): BRCA2, CCND1, CD274, CDKN2A, ERBB2, FGFR1, FLT3, KRAS, MYC, PIK3CA, PPP2R1A, PTEN, RPS6KB1, SOX2, STAT3, ZNF217
Column: Data_Sheet_14.XLSX-positive_CNVs-Genes; Data_Sheet_14.XLSX-positive_CNVs-Variant_ID
Caption: of 5 SNVs, 0.6 indels, 0.7 CNAs, and 0.3 fusions were detected per sample (**Table S14**)  Click here for additional data file

Genes (46): APC, ATM, BAP1, BRAF, BRCA1, BRCA2, CSF1R, CTNNB1, DDR2, EGFR, ERBB4, FBXW7, FGFR3, FGFR4, FLT3, GATA3, GNAS, IDH1, IFITM1, IL6, KDR, KIT, KRAS, MAP2K1, MET, MSH2, MYC, MYD88, NF1, NF2, NOTCH1, PIK3CA, PIK3R1, PNP, PTCH1, PTEN, PTPN11, RB1, SMAD4, SMARCB1, STK11, TET2, TP53, TSC1, TSC2, VHL
Column: Data_Sheet_14.XLSX-FFPE_samples-Unnamed_2
Caption: of 5 SNVs, 0.6 indels, 0.7 CNAs, and 0.3 fusions were detected per sample (**Table S14**)  Click here for additional data file

Paper: PMC6798036
